Paper: PMC5572382
Source: Rummagene, which extracts columns of genes from supplementary tables. Genes are given as human symbols even where the study used another organism, and not in the table's order.

Column: fcell-05-00069.nxml--MSC_phenotype_assessment
Caption: BM-MSCs constitute a rare fraction (< 0.00**1**)  Serum-free culture system maintains the naïve BM-MSC phenotype of CD271+ /CD133+ BM cells*CD271CD133CD45CD105CD73CD90VEGFR2ABCG2HIF-2αOct-4CFU-F/106 cells**
Genes (8): ABCG2, KDR, NGFR, NT5E, POU5F1, PROM1, PTPRC, THY1
